Paper: PMC6620192
Gene lists read by software from the paper's tables and supplementary files (Rummagene). Names were converted to human gene symbols, whatever the organism studied; row order is not kept.

Column: 12864_2019_Article_5848.nxml--Gene_names
Caption: total, about 1600 proteins were identified for each person. Bioinformatics approach using MaxQuant version 1.6.**3**  Proteins found in serum from patients with BD and absent in samples from controls and patients with schizophreniaTNRC18APOMCSN2C1QARBP4APODCLEC3BC8GC6DSPFLT1CES1CADH5MKI67MYT1HRNRMAGEE1GULP1
Genes (17): APOD APOM C1QA C6 C8G CES1 CLEC3B CSN2 DSP FLT1 GULP1 HRNR MAGEE1 MKI67 MYT1 RBP4 TNRC18
